Gene lists read by software from the paper's tables and supplementary files (Rummagene). Names were converted to human gene symbols, whatever the organism studied; row order is not kept.

Genes (10): TRPA1 TRPC1 TRPC3 TRPC4 TRPC5 TRPC6 TRPM2 TRPM7 TRPV1 TRPV4
Column: fcell-09-584388.nxml--Expression_in_brain
Caption: al., 2014; Verkhratsky et al., 2014; Liu et al., 2017; Rakers et al., 2017 (**Table 1**)  A summary of the transient receptor potential (TRP) subtypes found in distribution of central nervous system (CNS) cell typesTRPC1TRPC3TRPC4TRPC5TRPC6TRPM2TRPM7TRPV1TRPV4TRPA1

Paper: PMC7876282
